Gene lists read by software from the paper's tables and supplementary files (Rummagene). Names were converted to human gene symbols, whatever the organism studied; row order is not kept.

Genes (14): NECAB1 SPTBN5 CCAR1 ST6GAL1 MAPKBP1 RUFY2 EHD4 IL17RC RPAP1 PCCB PPA1 SEC13 VPS39 GHRL
Column: 401_2021_Article_2289.nxml--Gene; 401_2021_Article_2289.nxml--GeneID
Caption: implemented with the R lme4 package. This identified significant SNP/transcript associations, or eQTLs, at rs30881**5**  Brain transcriptome association with PSP LT GWAS SNPsENSG00000137877ENSG00000157017ENSG00000103932ENSG00000114054ENSG00000123119ENSG00000166887ENSG00000103966ENSG00000073849ENSG00000137802ENSG00000228804ENSG00000180817ENSG00000060339ENSG00000163702ENSG00000204130ENSG00000157020

Genes (13): ATP2B2 SGCZ EHD4 CALB1 SEC13 HK1 EPHB1 ST6GAL1 PPP2R3A OLIG3 SPTBN5 IFNGR1 TBC1D8
Column: 401_2021_2289_MOESM1_ESM.xlsx-Suppl_Table6-Supplementary_Table_4_Novel_loci_gene_names_and_descriptions
Caption: Supplementary file1 (XLSX 196 KB)

Paper: PMC8043857
